Source: Rummagene, which extracts columns of genes from supplementary tables. Genes are given as human symbols even where the study used another organism, and not in the table's order.

Genes (18): ANKRD23, CENPC, CRHR2, FKBP1C, H4C3, KAT2A, MYF5, PCK1, PEF1, PFKFB4, PSMA6, RASSF1, SMIM26, SNX12, TBC1D8, TEX261, TPSAB1, VPS35L
Column: JCSM-12-2220.nxml--Feature_name
Caption: (Table **1**)  Feature importanceH4C3PSMA6TSPY26PCRHR2GRTP1‐AS1SUMO1P3STAG3L3KAT2APEF1SMIM26FKBP1CTEX261PFKFB4AC116913.1TBC1D8MYF5TPSAB1AC002070.1RASSF1AC006971.1SNX12ANKRD23AC104564.5LINC00893PCK1CENPCVPS35L

Paper: PMC8718042
